Paper: PMC12881572
Source: Rummagene, which extracts columns of genes from supplementary tables. Genes are given as human symbols even where the study used another organism, and not in the table's order.

Column: 41598_2026_35314_MOESM1_ESM.docx-0-Gene_name
Genes (9): CDX2 DNMT1 DNMT3A DNMT3B DOCK10 ELMO1 GAPDH KLF4 MUC2
